Source: Rummagene, which extracts columns of genes from supplementary tables. Genes are given as human symbols even where the study used another organism, and not in the table's order.

Genes (9): EGFR, GAPDH, IL1B, ITGB1, LIN28B, MMP1, MT1E, TCF4, UBB
Column: pone.0151089.s001.doc-0-Gene
Caption: 3-phosphate dehydrogenase (GAPDH) was determined by the ΔΔCt method. Primer sequences are listed in **S1 Table**  List of primer sequences used for qPCR.(DOC)  Click here for additional data file

Paper: PMC4795743
